Paper: PMC12382969
Source: Rummagene, which extracts columns of genes from supplementary tables. Genes are given as human symbols even where the study used another organism, and not in the table's order.

Column: animals-15-02385.nxml-Table_2-Target_Genes
Genes (8): ESR1 ESR2 FSHR HMGCR IL10 LDLR SOD1 SREBF2
